Gene lists read by software from the paper's tables and supplementary files (Rummagene). Names were converted to human gene symbols, whatever the organism studied; row order is not kept.

Genes (822): HSPA4L, HSD17B10, RPS3, PPP1CB, RPS23, DHCR7, ARHGAP21, MAP1B, CORO1C, PSIP1, NDE1, EVPL, SLC25A1, RALY, GEMIN4, MLF2, CSE1L, HSPA5, RHOT2, SLC25A24, PRKCSH, GNAI3, RPL30, PSMD8, PGD, CAPRIN1, UBE3C, ATL3, TUFM, HNRNPH2, TRIM21, EMD, ANXA1, CALR, CDC73, DNAJB4, GCN1, PSMD7, RPL6, RFC4, EIF4A3, DARS1, SRSF1, XRCC6, RPN1, PRDX6, PFKP, LARS1, RPS18, ACTR2, DNAJB11, GNB1, PPM1G, PCMT1, YWHAZ, COBL, ITPR3, SLC25A13, HNRNPC, HACD3, HSPB8, G3BP2, ACACA, ILK, TJP1, LMAN1, GPRC5A, SKIC8, IMPDH2, SPTBN1, FOLR1, HADHA, FUBP1, KANK2, GSN, UBR4, PC, STUB1, HNRNPH1, DHX9, C1QBP, MYOF, NONO, TRIM27, KRT8, CANX, RAN, CCT4, SLC25A6, TMOD3, GTF3C5, DOCK7, EIF4G1, IGF2R, TIMM50, PRDX1, ERGIC1, RPL31, HSPA4, FHL2, KRT5, MARCKS, CACNA2D1, CCT3, SH3BP4, NUP107, ATP5F1A, DNAJC11, HNRNPF, PPP2R2A, PSMD3, ITPR1, SLC25A11, PTBP1, SFXN1, RPL3, SF3B1, NAP1L4, COPE, MCM6, DDX6, RICTOR, CPT1A, LANCL1, TKT, TLN1, CORO2A, SAMHD1, MYH9, NDUFB10, TOMM40, RPS4X, PGRMC1, WDR1, RPS25, STRAP, GCDH, ACTN4, FKBP4, JUP, ILF3, RPS19, ACADVL, EIF2S2, SYNPO, SFXN3, RPL28, ARCN1, RPL18A, ABCD3, RPS14, NUDC, PELO, PSMD13, DDX17, NUP98, AGPS, RPL13, EGFR, DYNC1I2, HNRNPA3, KRT10, ERBIN, ATXN2L, NUP88, CDC23, RNF213, ITPRID2, VARS1, AHNAK, HSD17B12, STOML2, FARSA, FUS, SIPA1L2, STAT1, ZMYM2, STT3B, SLC1A5, PRPF8, MYO18A, DCAF7, RUVBL2, RBBP4, ELP1, PML, FUBP3, HNRNPA0, HSPH1, UBA1, DNAJC7, GPI, HNRNPAB, PACSIN3, MX1, RANBP2, CD44, UNC45A, IFIT1, SORBS2, PARP1, LIMA1, MPRIP, SNRNP40, CS, GORASP2, CAPZA1, TAGLN2, GNL3, RPS9, DNAJC10, PGAM5, RBM39, DDX1, PRPF6, TMED4, MAP4, FSCN1, EEF1G, ISG15, PDHA1, ITGB1, IFIT3, SUMO1, BAG3, TMEM33, DLD, HTRA1, LDHA, SQOR, RPS6, SMC2, VPS35, KRT14, G3BP1, RTN4, RPL10A, KRT16, RAB5C, GTF2I, PCID2, DSP, H4C1, NQO1, SQSTM1, KRT77, RPL38, RPL27, PCBP1, HNRNPR, IK, HSPA8, VDAC2, EIF3A, LMNA, AFAP1, PLAA, P4HB, LMNB1, TUBB6, MDH2, PALLD, MYO1B, VCP, SLC16A3, CHD4, GPD2, GMPPA, CALU, EIF3I, SACK1H, SDHA, TPI1, PPP6C, SIPA1L1, G6PD, POLR2B, ALDH1B1, RPS7, TMED9, SERPINH1, CEP85, NEXN, IDH3A, AHCY, BUB3, PFKM, ADD1, KARS1, SSR4, GORASP1, PLS3, RPL4, EFTUD2, GNAS, ATP5PB, NUP160, RPL19, CCT6A, PLEC, GALNT2, HSPB1, EIF3B, FASN, ADAR, PDE3A, CHCHD3, IPO5, YWHAG, CAND1, HAT1, BZW1, CSNK2A2, OASL, CCDC47, SMC3, MATR3, SLC25A10, TRIM28, SPECC1, ILF2, LARP1, MYL6, LPL, RBM25, RFC3, UBR5, TRAP1, EPHX1, LAMP1, RTCB, INPPL1, PSMA1, GNB2, SHMT2, YWHAB, NUCLEOLIN, PFKL, IGF2BP1, AIMP1, PSMD1, ALYREF, IQGAP2, HNRNPD, HSP90AA1, SMU1, MYO1E, TF, PGAM1, DDB1, SYNM, RAB7A, KRT9, BRAT1, SLC7A5, KTN1, MSH2, IMMT, RRM1, PDIA6, PRPF19, ANXA5, PSME3, OAS3, RBBP7, HNRNPDL, BSG, VDAC3, TXNRD1, PSMD5, WRNIP1, RPSA, PALM2AKAP2, DSG2, ASPH, MISP, ATP6V1A, RPS8, COL4A3, ETFA, ATP2A2, MCM2, SPOCK1, ACBD3, PHB1, IPO7, CAPN1, PSMC6, MCM4, ARPC1B, KHDRBS1, PABPC4, RPS11, EPRS1, FANCI, NUP85, GSTM3, MTOR, NEK7, LUZP1, RPL5, NUP205, BRIX1, PSMC5, PPP6R3, NSDHL, YARS1, CD59, MYH10, HNRNPUL1, OGDH, YWHAQ, PHLDB2, STIP1, SENP1, PHB2, NSF, NUP133, MTCH2, HM13, PPP1R12A, SCRIB, PEG10, HRNR, SEC22B, PDIA3, PCNA, MRE11, MCM5, TNPO3, SF3B3, RPL7A, TRIP6, MSN, UGDH, ERP44, VCL, RPL35, CNP, BLZF1, PSMA4, IQGAP1, SUPT16H, EIF3G, CKAP4, RPL23A, HACL2, H1-5, HUWE1, RFC5, XPOT, EIF2S1, RPL18, CLPTM1L, RUVBL1, RAB14, PTDSS1, PPIB, INA, CPNE8, ALDOA, CCT5, CCT2, EEF2, BASP1, TBL2, EIF3F, CTPS1, NPM1, ACTN1, CNOT12, IPO4, MACROH2A1, BST2, DDX5, CLPX, TNKS2, PSMA5, RECQL, SNW1, SLC3A2, MVP, EMC1, RPS12, STAT3, PSMC4, USP9X, PLOD1, UQCRC1, AKAP8, NEURL4, ELAVL1, HPX, KRT7, RPL24, SRP14, PSMD12, ACSL3, TUBB3, IGF2BP3, PSMC3, SEC16A, XPO1, HDLBP, ACAD9, PDHB, ACADM, WARS1, EIF3M, LRPPRC, MX2, ALDH3A1, RPL9, DNAJA1, RACK1, SSR1, WDR6, XRCC5, WDR5, KRT17, CCT7, NCAPD2, RPL14, PFN1, EIF3D, PRKDC, FADS2, CTTN, VIM, SNRNP200, SEH1L, U2AF2, SRPRB, FAF2, POLR2C, ATP5F1C, SLC25A12, PHGDH, RPS13, RPL23, NCAPG, DYNC1H1, FLNA, SEC13, KRT1, RPL11, EZR, RPL10, NAPA, CCAR2, HSP90AB1, SCAMP3, ATP5F1B, POLD1, SSRP1, FLNB, COPB2, MAT2A, FEN1, NUBP2, NUMA1, TMED2, IFIT2, STOM, BAG2, PPL, MTHFD1L, MCAM, PKP4, CALD1, LDHB, PSMD6, CPS1, TNPO1, PTGES2, SPTAN1, TRIP13, IMPDH1, PDLIM7, SURF4, KPNA2, ACOT9, EDIL3, SLC25A5, EPPK1, ENO1, PUF60, IPO9, AAAS, USP5, HNRNPM, MTA2, SPTBN2, SUB1, GIGYF2, TARDBP, HERC2, ERLIN2, EIF3E, OXCT1, YWHAE, DBN1, RFC2, MAN1B1, TARS1, ATP1A1, PSMC2, RPL34, DLST, RBM4, RPL21, AKAP8L, CYC1, CDIPT, UBE2I, SAMM50, LGALS1, KPNB1, KRT18, SERBP1, AP2M1, MTHFD1, AIFM1, KRT78, PDLIM5, MYBBP1A, LUC7L3, RPS15A, TFRC, ZC3HAV1, PLK1, SND1, SF3B2, DNAJA2, CFL1, EIF4B, PDCD6, EEF1D, EHD2, ERLIN1, NUP93, GOLGA2, MAP7, CLTC, MCM3, PDE4D, KRT19, ABCF3, EIF3H, CD55, GSTP1, DNAJB1, MYO10, FTH1, IDH1, PAICS, ALG1, POLDIP2, SRRT, NAP1L1, RPS17, NSUN2, COPB1, NUFIP2, FHL3, RPN2, VDAC1, CIAO1, LRRFIP2, RPL15, CAPZA2, HSP90B1, RPS5, RPL8, DDOST, MCM7, TUBB, HNRNPA2B1, PCMTD1, KRT80, SLC2A1, RPS20, DHX30, RPL27A, SYNCRIP, CCT8, GRWD1, DPYSL2, RBM14, RAB1A, CTNND1, ERAL1, SEC23A, SEC23B, FLII, RARS1, YBX1, CTNNA1, TECR, RANGAP1, STT3A, BCKDK, IGBP1, PSMA7, VAPA, ZNRD2, RPS3A, PGK1, AUP1, SON, KPRP, RNH1, TCP1, HTRA2, ESYT1, SRSF2, ARHGAP17, HSPG2, UMPS, PSMD2, CAD, NFIC, DHX15, IFI44, MYO1C, GAPDH, PKM, PABPC1, NUP155, P3H3, IARS1, RCN2, YTHDF2, TPM4, SFPQ, SF3A1, COPG1, TOR1AIP1, LPCAT1, GNAI2, ABCF2, EIF3L, KLHL26, PSMD14, KIAA1671, SMC1A, RPL35A, ABCF1, HNRNPU, RAB32, TUBA4A, PPP1R18, UQCRC2, SMC4, USP7, RPA1, PRKAR1A, DPM1, FADS1, RPL12, NACA, LIMCH1, NNT, ARMC6, DDX20, LRRC59, HNRNPL, DNAJA3, LGALS3BP, HERC5, TRIM25, L1CAM, EIF4G2, ESYT2, EEF1B2, TNKS, VAT1, MRTO4, KIF5B, PSMC1, HSPA9, HNRNPK, TRIO, ATXN10, COPA, SVIL, BAG5, ALDH3A2, HSPD1, AIMP2, XPO5, ACLY, DDX21, PRMT5, PLA2G4A, PSMD4, NES, RPL32, RPL37A, PSMD11, RCC2, RAI14, PPP1R9B, TMED10, CYB5R3, GANAB, MSH6, RPL7, KNL1, GART, PPIA, GTPBP4, ATP5PO, PPP2R1A, CAP1, MYO6, RPS2, ATIC, ACTR3, HNRNPH3, IGSF10, CKB
Column: 42003_2024_6232_MOESM3_ESM.xlsx-proteinGroups-Gene_names

Paper: PMC11074300
